Paper: PMC10694981 (part 1 of 2)
Source: Rummagene, which extracts columns of genes from supplementary tables. Genes are given as human symbols even where the study used another organism, and not in the table's order.

Column: 41927_2023_369_MOESM7_ESM.xls-A_Human_MitoCarta3_0-Symbol
Caption: Supplementary Data S6: Drug Target Prediction Data for Hub Genes
Genes (1134): FDXR, REXO2, MPV17L2, BLOC1S1, PCCB, NT5DC3, CHCHD2, NDUFAF3, ALKBH7, ECHS1, TRMT5, NDUFA13, RDH14, COQ2, MT-ND6, LIPT1, ERAL1, NDUFB8, FKBP8, MRPL57, NUDT2, MRPL45, HCCS, FARS2, TOMM22, IVD, ISCU, ARMC10, GCDH, MRPS31, MRPS15, PRDX6, AGPAT4, MRPL39, PNPO, CYP11A1, MRPS22, FDX2, ACSM3, AKR7A2, HIBCH, PARS2, ACOD1, SPATA20, NDUFB6, GTPBP6, HIGD2A, TIMM9, NOA1, NDUFA5, SLC25A30, CLPP, AUH, ALDH1B1, BAX, AKR1B10, NOCT, HTATIP2, SLC25A6, MRPS30, MTERF1, PRDX4, NDUFA12, ABHD11, OTC, MT-ATP8, HARS2, ISOC2, ACADM, SPHK2, TOMM70, MPST, ATP5F1A, TFB1M, CKMT1A, SELENOO, CYP27A1, MMADHC, DHODH, ACOT2, HTD2, RBFA, EPHX2, ECI1, DDX28, NDUFA2, SLC25A1, MAVS, SLC25A4, MRPL22, CHCHD3, TOMM40L, MMAA, ACADS, QDPR, MPC1L, NAGS, LYPLA1, MT-ATP6, MRPS2, SDHD, MSRB3, SLC25A26, ABAT, MRPS10, TAMM41, PMAIP1, DHRS4, CPT2, SDR39U1, SQOR, HSCB, MTO1, OMA1, ATP5PB, MCL1, GPAT2, TOMM6, C1QBP, FUNDC2, PTGES2, PNKD, ALDH2, HSD17B8, LDHB, NEU4, TUFM, FABP1, MCRIP2, OXNAD1, PIGBOS1, COQ3, RHOT2, RECQL4, NAXE, FASTK, MRPS33, GUK1, MRPS23, GARS1, NDUFA10, MRPL33, NARS2, ATP5PF, DELE1, TMEM205, ROMO1, NME4, NDUFC1, COA4, ECHDC3, MACROD1, PTPMT1, HEBP1, HMGCS2, FH, MGST3, MRPL9, BCL2L1, MSRB2, MGST1, SPR, PPIF, NDUFS5, MRPS26, MRPS28, PDHA2, ATPAF1, VDAC3, DHTKD1, SDHAF3, COX7B2, NIT1, LYRM9, MPC2, SLC25A35, DNAJC4, TDRKH, PRDX3, PRDX5, GFM1, DNAJC15, TMEM70, UQCRQ, NDUFA1, PARK7, PDHA1, MTARC2, FPGS, METAP1D, C5orf63, CPT1C, CMC2, MTRES1, BAD, HMGCL, GRPEL1, NDUFC2, FMC1, ATP5MK, NNT, MARCHF5, CHCHD6, PDPR, NDUFAB1, TRMT10C, TMEM14C, OAT, PYCR1, GOT2, MCCD1, MTFMT, UQCR10, MRPS35, NDUFA7, OXA1L, ABCB10, ARMCX2, TSTD1, MSRA, DIABLO, PRKACA, GSTK1, MLYCD, SLC25A43, NUDT6, GLRX2, FASTKD1, ARG2, MTHFD1L, PDSS2, TTC19, ALDH3A2, DMAC2, ATP5PO, PRELID3A, FBXL4, NDUFV1, SARDH, SUCLG1, FASTKD2, NFS1, NDUFB11, ARL2, IDH2, NDUFAF7, NDUFB5, SLC25A15, SLC25A20, ACOT9, LETM1, TWNK, DMPK, CBR4, MRPL51, FAM162A, MRPL24, AGXT, ACSL1, CHCHD5, NDUFB9, COX6A1, HIBADH, TSPO, NDUFB10, NIPSNAP3A, NME6, BCL2L13, MRPL35, THG1L, TOMM20, BNIP3L, ACSL6, MIX23, NUBPL, ALDH1L2, GPD2, NADK2, SIRT3, HDHD3, MTCH2, SLC30A9, AGXT2, COX11, UNG, COX18, SLC25A31, MRPS5, AADAT, MT-ND2, NDUFA3, HINT3, GLOD4, COX7A2L, OGDHL, NME3, MRPS27, GHITM, C2orf69, COA7, OPA3, GATD3, KMO, TRUB2, GLUD2, NLRX1, APOO, GPX4, TIMM17B, MRPS14, SDHB, MRPL19, MTERF2, COX4I1, SSBP1, BOLA1, NDUFS8, SHMT2, MTHFD2, GADD45GIP1, ACSM4, TK2, PRDX2, AGMAT, ADCY10, CEP89, TIMM10, SDHAF1, AK2, MFF, LDHD, MARS2, TSTD3P, PIF1, ACAA1, ECI2, CYP11B2, PTGR3, ALDH18A1, MIPEP, TOMM20L, MRS2, SMIM8, IDH3B, MMUT, ATP5F1D, POLB, DUT, MRPL10, MIEF2, CYB5R3, IDE, COA1, DMGDH, EHHADH, SFXN3, RTL10, PCBD2, MRPL21, ALKBH1, COA3, MFN1, BCL2L11, GFM2, METTL15, OSBPL1A, NAXD, ATPSCKMT, MTX1, MRPL41, GLDC, VARS2, RAB24, CYP27B1, DLD, GSTZ1, MICOS13, MRPL44, COX10, DNAJA3, NDUFS2, BOK, IDI1, AIFM3, TIMM21, TMEM65, AK3, CASP8, PDK2, GLYCTK, MIMS2, ECHDC2, SUCLA2, NDUFB2, TIMM23, SOD2, VDAC2, MTPAP, MRPS18B, LONP1, EXOG, ABCB6, MRPL14, ATP5F1B, TFAM, MAIP1, NUDT5, ACADSB, DLST, IMMT, LAP3, NDUFAF1, AMT, ARF5, ATP5PD, MRPL48, CARS2, BOLA3, MRPS7, FAHD1, SLC25A11, POLG2, ADHFE1, PAM16, MRPL50, DGLUCY, POLG, MRPS24, SLC25A52, THEM4, MRPL43, BCL2, NRDC, MTRF1L, NDUFS6, COX6B1, SND1, SLC25A24, NSUN3, ACAD10, NIPSNAP1, PDP1, SPG7, MDH2, GSR, PRIMPOL, SLC25A36, ME2, HADH, ARMCX1, GPX1, DBT, MRPS12, TMEM186, ACAD9, RPUSD3, MRPL16, LACTB, ATP5MC3, LETM2, GRSF1, HOGA1, TRMT1, C15orf61, ATP5MF-PTCD1, YME1L1, LARS2, NDUFAF2, OCIAD1, TIMM8B, NT5M, ATP5MC2, ACSF2, PDE12, CAT, MICOS10, CKMT1B, MICU2, SUOX, TIMCC, EARS2, BID, ALDH1L1, SIRT5, CHCHD10, BCKDHB, PARL, NT5DC2, RTN4IP1, FKBP10, PRSS35, FOXRED1, MRPL4, UCP1, ECSIT, GUF1, MTFR1L, MRPL55, CHCHD1, ACACB, NDUFB1, NDUFV2, PGAM5, ACOT11, UQCRFS1, PTCD1, AHCYL1, MTARC1, QRSL1, MRPS9, DARS2, GPT2, COMT, TIMM10B, COX6B2, USP30, BCKDHA, MT-CO2, PPA2, NDUFAF5, HADHB, PICK1, MGME1, SDHC, CYCS, RMDN3, MICU1, NIT2, HSPD1, COQ10B, BPHL, COASY, EXD2, COQ4, MRPL47, PYURF, CRY1, CCDC127, GPAM, HINT1, SDHA, ETFRF1, CMC1, FTMT, ACSS3, THNSL1, MRPL37, MRPS18C, MCU, COQ8B, CISD3, ALDH4A1, BCS1L, HINT2, COQ10A, MTFP1, MRPL15, TRMU, NUDT19, GTPBP10, ACACA, DBI, CPT1A, PXMP4, GFER, LYRM2, RSAD1, MCAT, PMPCA, MTHFD2L, NDUFS4, NDUFAF8, NBR1, DNAJC11, FTH1, ATP5MF, SLC25A44, SARS2, ABCD1, MCCC2, DMAC1, MTX3, MRPL42, RPIA, PDF, HPDL, OCIAD2, MRPS18A, NIPSNAP3B, DCAKD, CRLS1, SDSL, OXLD1, KYAT3, PAICS, COA6, ACP6, NFU1, PPM1K, NMNAT3, COQ8A, DNM1L, MRPS21, COX7A2, RHOT1, ARMCX3, MIEF1, SDHAF4, PTRH2, ETFDH, SEPTIN4, ACCS, SURF1, NSUN2, GATB, SFXN1, EFHD1, PTRH1, RNASEH1, SOD1, SLC25A38, FDPS, GCSH, KGD4, SLC25A48, MTERF3, ANGEL2, NDUFA8, SFXN2, COMTD1, MRPL30, HSPA9, TOP3A, ACO2, SLC25A3, SLC25A12, ABCB7, LIG3, SLC25A32, NDUFA6, ABCA9, HIGD1A, STOML2, DTYMK, PRKN, CLYBL, TMEM126A, FHIT, MCUB, PISD, CLPB, SMIM20, NDUFB3, VPS13D, MFN2, MTRF1, LACTB2, SLC25A14, SUGCT, CYB5B, GLS2, CDK5RAP1, MTIF2, GATC, CASP9, TMLHE, TIMM29, LYPLAL1, ATPAF2, TRIT1, UCP3, ATAD3B, MRPL58, SLC25A5, FAM185A, TRIAP1, FUNDC1, STX17, MIGA1, PGS1, MRPL36, COX7C, CKMT2, SLC25A42, ALDH7A1, MRPL49, COX8C, PLGRKT, DLAT, DHRS2, DUS2, ACSF3, LETMD1, SLC25A40, MRPL34, HSD17B4, CBR3, COX7B, DHRS1, STOM, PNPT1, ANTKMT, MRM1, TXNRD1, MTG1, TIMMDC1, SLC25A27, RCC1L, NUDT9, GOLPH3, SUPV3L1, LIPT2, KARS1, MTERF4, AKAP1, METTL5, FDX1, PET117, RPUSD4, BCL2L10, PUS1, YBEY, SPHKAP, HSDL1, MYO19, COXFA4, COQ6, COQ7, STYXL1, C6orf136, FAHD2A, NDUFAF6, TSFM, TIMM50, RIDA, PLD6, GLYAT, FLAD1, LIAS, PTCD2, COX5A, NUDT8, SLC25A33, IDH3A, IMMP1L, ME3, NDUFS1, DNA2, MALSU1, METTL17, TMEM11, AFG1L, PRELID1, PTCD3, SDHAF2, BBC3, ETFA, DHRS7B, IDH3G, BCAT2, DNAJC30, UQCRC1, YRDC, GLS, PXMP2, UQCC2, PRODH2, TFB2M, GRPEL2, ACLY, MRPS16, ACAD11, TIMM22, LYRM7, ASPNAT, RDH13, COX7A1, PPOX, TRMT61B, TARS2, MIMS1, SYNJ2BP, MRPL17, OPA1, MAOA, SPTLC2, AIFM1, CYP11B1, VWA8, HADHA, PDP2, OGDH, SLC25A18, NIF3L1, NDUFAF4, PDK4, LDHAL6B, CMPK2, TXNRD2, ACAD8, ADCK1, SFXN4, CROT, SERAC1, SUCLG2, PLPBP, PET100, MRRF, ACADL, CCDC51, MPC1, FXN, SLC25A34, IFI27, PDHX, NDUFB7, MGARP, FASTKD4, SPRYD4, METTL8, AURKAIP1, SLIRP, COQ5, MRPL40, CYP24A1, DMAC2L, TMEM143, TRNT1, IBA57, MCEE, HDHD5, HEMK1, ACSM1, POLDIP2, HAO2, OXR1, ATAD1, QTRT1, MTFR1, SLC25A46, TOP1MT, FASN, SLC25A25, IARS2, DECR1, STARD7, POLRMT, COA8, AK4, METTL4, NTHL1, PCK2, LYRM4, MTFR2, PMPCB, ATP23, IMMP2L, SLC25A21, ISCA1, ARMCX6, PRELID3B, HSD17B10, TMEM177, PYCR2, APEX1, MRPL23, RMND1, AIFM2, APOOL, FIS1, PEX11B, ACSM5, ACSS1, NLN, MRPS34, AKAP10, GTPBP3, UQCC3, ETHE1, SLC25A39, ABHD10, YARS2, MTIF3, MOCS1, DHX30, PDK3, DGUOK, MTCH1, GDAP1, MTX2, MPV17L, WARS2, COX4I2, THEM5, TCAIM, ECHDC1, COX16, ATP5F1C, PCCA, NGRN, TMEM126B, TRAP1, PINK1, MAOB, ATP5MC1, NIPSNAP2, ELAC2, SETD9, HSPE1, NDUFA11, COX8A, PDSS1, BCL2A1, UQCR11, TOMM40, UCP2, ACSM2B, OGG1, CS, TOMM34, DCXR, MRPL32, MT-CO3, ABCD2, CISD1, SCO1, CRYZ, CPOX, SPIRE1, CA5B, SLC25A22, FASTKD5, GCAT, CPT1B, COX5B, LRPPRC, BCKDK, TACO1, SLC25A51, HSDL2, SLC25A23, ABCD3, PITRM1, MTRFR, SLC25A53, ACSM2A, SLC25A37, MRPL12, PDHB, D2HGDH, BIK, ECH1, OXSM, ATP5MJ, RMDN1, MIGA2, PPTC7, NDUFB4, MISO1, UQCRC2, TOMM7, ALDH9A1, COX20, PDK1, MRPL13, PDE2A, MICU3, COXFA4L3, TIMM8A, MRPS11, DNAJC28, MT-CO1, MRPS6, PNPLA8, DNLZ, TIMM17A, SLC25A19, PHB2, MRPL46, BNIP3, L2HGDH, ETFBKMT, RFK, OXCT2, COX14, NDUFV3, ADCK5, OSGEPL1, PREPL, TXN2, PHYH, CYC1, MRM3, MRPS25, FECH, MECR, ATP5MG, SERHL2, MT-ND1, SMDT1, MYG1, GRHPR, SLC25A47, MRPL1, MRPL3, COX19, CMC4, MT-ND5, CSKMT, FASTKD3, MMAB, MT-ND4, CHPT1, SLC25A13, ACAA2, NDUFA9, CHCHD7, LYRM1, PABPC5, RARS2, SLC25A41, GLRX5, AGK, PRELID2, PC, CCDC90B, ALAS2, ATP5F1E, ENDOG, ALDH6A1, UQCC4, MCCC1, SLC25A10, POLQ, MRPL28, MRPL11, UQCC1, MUTYH, TRMT2B, PANK2, ALDH5A1, MRPL27, TST, CASP3, ABCB8, SCO2, DAP3, SIRT4, HTRA2, CHCHD4, CRAT, TIMM44, C8orf82, CHDH, SLC8B1, SFXN5, UQCRB, NSUN4, PRXL2A, SLC25A16, SLC25A29, MRPL20, SLC25A28, MCUR1, MRPL38, MTG2, ACOT13, BCO2, MRPS17, XPNPEP3, ATP5IF1, ETFB, MRPL54, BDH1, CA5A, NUDT13, COX6C, BAK1, SNAP29, ATP5ME, COX17, MT-CYB, MTHFS, MT-ND4L, MT-ND3, ACOT7, ATAD3A, AMACR, COX6A2, OXCT1, AASS, GATM, CPS1, TIMM13, ACADVL, PUSL1, ISCA2, TEFM, AGPAT5, SLC25A45, TOMM5, STAR, HAGH, PRORP, NDUFS3, CLPX, ALAS1, SAMM50, COX15, MRPL18, ADCK2, MRPL53, GLUD1, BCL2L2, UQCRH, MRPL52, PRODH, NDUFS7, MPV17, VDAC1, SPATA19, AFG3L2, SCP2, PLSCR3, COQ9, MRPL2, DNAJC19, ACAT1, COA5, MUL1, AARS2, RAB5IF, MRM2, PHB1

Column: 41927_2023_369_MOESM7_ESM.xls-A_Human_MitoCarta3_0-EnsemblGeneID_mapping_version_20200130
Caption: Supplementary Data S6: Drug Target Prediction Data for Hub Genes
Genes (1063): OTC, NNT, DNAJC11, SUCLG1, UCP1, MTERF1, PRDX6, C15orf61, L2HGDH, IDE, ARL2, MRPL33, OXA1L, RDH14, APOO, ISCA1, MGST3, WARS2, BNIP3, ETFDH, ARF5, COQ10B, ARMCX3, SLC25A28, SLC25A21, SCP2, COX4I1, ATP5F1C, SEPTIN4, MRPL57, ATP5PF, GLYAT, HSPE1, STOM, QRSL1, ATAD3A, COA8, MRM2, PC, EPHX2, GLOD4, TXN2, MUL1, MRPL52, DUS2, RTL10, DAP3, GCAT, COX18, MRPS27, CMC2, ABHD11, RPIA, SFXN2, TRAP1, MTERF3, ACAA2, UQCRB, HEMK1, PET100, TOMM6, NDUFS5, ANTKMT, PTCD3, TIMMDC1, MAOB, CMC1, IDH2, COXFA4L3, ABCD1, NLN, NDUFS4, GATM, CHDH, GRPEL1, MIMS1, NDUFA7, UQCR10, FDX1, MTX2, OCIAD1, SARDH, FPGS, SLC25A27, SLC25A20, PDHA1, GLRX2, MTERF2, MRPS31, FASTKD4, SDHC, ADCK2, MRPL1, SDHB, FLAD1, YBEY, SLC25A51, LIPT2, NDUFB3, BPHL, MPV17L2, TCAIM, FABP1, SLC25A40, BAX, MFN1, PTGR3, FKBP10, MRPL2, MRPL35, FUNDC2, HARS2, ME2, FMC1, DLD, COX6B2, DGUOK, FASTKD2, COQ4, SLC25A41, MTRES1, TOMM70, FDX2, ARMCX6, QTRT1, SLC8B1, SLC25A32, MICU1, MRPL53, TIMM50, ECSIT, MTO1, NIPSNAP1, ECHDC2, MIPEP, MMAB, SLC25A33, TSPO, PPIF, MIGA2, CYP27B1, ADHFE1, UQCRQ, NARS2, MRPL3, TST, MRPS30, MDH2, IMMT, CBR3, BCL2L13, NDUFAF7, APEX1, PDHB, MTIF3, FAHD1, HIGD2A, COX4I2, ACSS3, PXMP2, TIMM13, LIG3, GRPEL2, NDUFA10, ANGEL2, MCL1, NME4, PRORP, SLC25A37, NDUFA13, ATPSCKMT, PDHA2, SLC25A13, MRPL18, AK2, ACACB, TIMM17B, NSUN3, CMC4, NAXD, MRS2, MRPL16, FOXRED1, CYB5B, TRMU, VDAC3, UQCC1, PEX11B, ABCB6, NUDT9, BCL2, CHPT1, PLPBP, SERAC1, SUCLA2, TEFM, LRPPRC, NDUFB11, PRELID1, COQ2, COQ8B, NDUFB6, MRPL51, DELE1, ACAD11, HEBP1, ATP5F1A, POLDIP2, MRPL32, COQ3, ACOT11, ACSM2B, KMO, TMEM205, BLOC1S1, PPTC7, ECI1, ROMO1, COA4, CKMT2, MRPL17, DARS2, PPA2, CYC1, PDK2, RFK, CASP8, DTYMK, NIT1, SLC25A48, NIPSNAP2, PCBD2, NFU1, PRDX3, MRPL55, PNPT1, UQCRFS1, MRPS18C, DNAJC4, LDHD, MRPL12, COX6B1, HDHD3, NDUFA8, MRRF, THG1L, SLC25A39, NDUFB9, SLC25A52, CPT1A, PRODH2, NDUFA5, KYAT3, FASTK, MISO1, ABCB8, LDHAL6B, MUTYH, NSUN4, VPS13D, PMPCA, SCO2, SLC25A14, IBA57, PTRH2, NDUFB4, ALDH7A1, BNIP3L, SLC30A9, BOK, ALDH1L1, SLC25A53, ACOT13, GOT2, SPATA20, TUFM, MAIP1, ATP5MF-PTCD1, DLST, MTRFR, MRPS16, MRPL28, PTRH1, AADAT, ACAT1, CYP11B2, LYPLAL1, METTL5, TIMM10, PMPCB, SLC25A1, TAFAZZIN, PCCA, MCCC1, CHCHD3, TOP1MT, SAMM50, DMAC2, HTD2, GRHPR, MTFMT, KARS1, TACO1, MRPL9, RAB24, MRPS35, LYRM9, MTARC1, ATP5PD, SLC25A43, NIPSNAP3B, PICK1, GATC, UNG, MCRIP2, MRPL15, IDH3A, SFXN1, HCCS, GFM2, GFM1, MARCHF5, ISOC2, CEP89, C8orf82, PDSS2, SDHAF2, AFG1L, SLC25A5, NDUFAF8, SLC25A47, OPA3, COA1, ALDH3A2, ATP5MG, ELAC2, NIF3L1, PGS1, PNKD, ACAD8, SLC25A38, SPRYD4, MFF, GPAT2, PRELID3B, ALDH6A1, FDXR, DNM1L, GPT2, ABAT, DHTKD1, POLG2, CS, MRPL47, MTHFD2L, XPNPEP3, GCDH, MRPL44, AK4, PTCD2, SMIM8, ACADVL, FAM185A, EXOG, COX6C, MRPL37, MRPS34, PRDX4, MGME1, CDK5RAP1, DBI, MRPL24, HSPA9, REXO2, MPC1L, PDP2, MMUT, ACSM4, OXCT2, EXD2, NDUFAF4, NME3, COASY, DBT, FH, DMGDH, SFXN3, LYPLA1, PDK4, CSKMT, AKAP1, MRPL22, MRPL42, PHYH, COA6, TRIAP1, TRMT5, SLC25A15, FDPS, EHHADH, CISD1, DNLZ, ACSM5, MYG1, NTHL1, ATP5MJ, MACROD1, MICU2, ABCD3, TK2, ACP6, MECR, MTRF1L, HAO2, COX7B, ATP5F1B, GLRX5, TIMM23, PABPC5, AIFM1, SPATA19, COX14, AGMAT, COX7A1, SLC25A35, METTL8, PHB2, HMGCS2, CRY1, CYCS, PRXL2A, COX10, FUNDC1, NUBPL, MRPS28, ECHDC3, RHOT2, COX11, MRPS23, MRPL49, CA5B, TOMM22, MPST, SLC25A22, MIMS2, PTCD1, OGDH, CLPX, GADD45GIP1, GLS2, HIBADH, PPOX, HINT2, SND1, LYRM4, CCDC90B, GSR, SYNJ2BP, BIK, MRPL54, HINT1, NUDT13, PDE12, MOCS1, METTL17, GPX1, LYRM7, ACCS, DCAKD, ETFA, NAGS, OGG1, ATP5MC3, TMEM70, COX20, SDR39U1, TFB1M, TRNT1, ADCK1, TMEM186, NUDT19, TRMT1, NOCT, YRDC, TOMM20L, ME3, GCSH, ARG2, DNAJC15, ATP5PB, HSDL1, COX19, COX7A2L, MRPS14, MTFP1, PRELID2, ABCB7, COX5A, ABCD2, RSAD1, CLPP, MSRB3, TRMT2B, UQCC3, CMPK2, CBR4, GLS, UQCRC2, NDUFB2, LETMD1, ERAL1, NDUFA1, TIMM8A, NDUFS7, MRPL43, GATB, ACSM2A, FARS2, AKR1B10, ABHD10, GPX4, ENDOG, ABCB10, TIMM8B, MRPS25, UQCRH, MRPS21, MICU3, LYRM1, HSD17B10, RARS2, DIABLO, CYP11B1, PITRM1, ECI2, MRPL58, ETFBKMT, PLGRKT, ETHE1, MRPS9, ETFB, MTPAP, TXNRD1, MTX1, CLYBL, RMDN1, HOGA1, FASTKD1, POLQ, NDUFAF3, SUOX, AK3, RHOT1, NDUFAF6, UCP2, HSPD1, ACSL1, ACOT9, GTPBP6, NSUN2, ALDH1B1, BOLA1, BCKDHA, COA3, SLC25A16, STYXL1, HADHB, SLC25A46, AKR7A2, COX7B2, THNSL1, RNASEH1, POLG, TIMM17A, AURKAIP1, ACSM3, EFHD1, HADH, MICOS13, NT5M, GTPBP10, TMEM65, SLIRP, CKMT1B, PCCB, LONP1, MGARP, FTMT, MRPS22, NDUFAF2, VDAC2, VDAC1, CHCHD6, NDUFS2, COX6A2, COX6A1, GRSF1, CRYZ, ATP5PO, PRIMPOL, MRPL48, MRPL39, MCUB, PNPLA8, ALKBH7, THEM5, NDUFV3, TSTD1, ALKBH1, DHRS2, NDUFB8, SLC25A31, MRPL4, ALDH1L2, TOMM40L, MRPL14, MRPL50, MAOA, HIBCH, BBC3, COMTD1, SIRT3, COA7, ACO2, HADHA, COXFA4, OXLD1, NLRX1, OPA1, AHCYL1, AGXT, SLC25A34, MIX23, TIMM10B, TFB2M, GLDC, BOLA3, ALDH5A1, BAK1, IMMP2L, ATP5MF, SIRT5, STX17, YME1L1, DMAC2L, PANK2, GATD3, YARS2, PRDX2, MTHFD1L, DHRS7B, TOMM5, CRAT, NDUFS6, NRDC, AIFM3, GFER, BAD, MALSU1, MRPL11, ACSF3, SERHL2, TRMT61B, MICOS10, MRPL21, MLYCD, BCS1L, MRPL36, AASS, AIFM2, MRPL41, SUGCT, PUS1, MTFR1, SPG7, MRM3, NGRN, OXR1, MMADHC, FAM162A, TIMM44, COX8A, MRPL27, ACSF2, BCL2L2, DUT, CAT, GLYCTK, GUF1, RTN4IP1, GPAM, SLC25A6, CHCHD4, PISD, NADK2, NDUFS8, PDK1, SETD9, SDSL, SPHKAP, LDHB, MTRF1, GDAP1, BCL2A1, BCO2, TOMM34, MRPL10, MTG2, PYURF, IARS2, TARS2, MRPS10, CCDC127, C2orf69, OXCT1, SIRT4, PMAIP1, GLUD1, SNAP29, FXN, NME6, MRPS18A, MAVS, HPDL, CPS1, OSBPL1A, MIGA1, SQOR, CPT1C, MRPS6, PUSL1, ISCA2, PARS2, PRKN, COX7A2, NDUFV2, RPUSD3, IDH3G, RMDN3, MRPS11, MTFR2, AGXT2, COQ9, LAP3, SLC25A18, ACSL6, GTPBP3, UQCRC1, NDUFB5, TMEM177, ACOT7, TOMM20, BCL2L11, ATP5F1D, DHODH, RIDA, ATP5ME, NDUFA11, CASP3, ALDH9A1, DNAJC30, ATP5MC1, ARMCX2, SUPV3L1, PDSS1, MCUR1, NDUFAB1, PXMP4, NOA1, SLC25A44, MARS2, MRPL38, FIS1, HMGCL, NAXE, TSFM, AARS2, DNA2, ACLY, IDH3B, ETFRF1, CHCHD7, TMEM126A, NT5DC2, QDPR, D2HGDH, FASN, RPUSD4, NDUFC2, CRLS1, COX5B, ISCU, FASTKD5, GUK1, RMND1, SDHD, MCU, SHMT2, PINK1, ALAS1, MTFR1L, PAICS, CYP24A1, CCDC51, OXSM, DECR1, BCL2L1, MMAA, COQ10A, PIGBOS1, MGST1, COQ8A, STARD7, RECQL4, MRPS5, HSD17B4, COQ7, PDE2A, LYRM2, TIMM29, NUDT5, LACTB, SLC25A42, SMIM20, SPIRE1, MTX3, TRUB2, COMT, HSDL2, TIMM9, TFAM, MRPS17, MRPS33, UQCC4, PDP1, COA5, ALDH2, AKAP10, NDUFA12, ACADM, GSTK1, PIF1, MTG1, PET117, PRDX5, TMEM11, SDHA, SLC25A19, OGDHL, MIEF1, NDUFAF5, COX17, UCP3, SPHK2, DHX30, COQ5, LETM2, STOML2, MFN2, TWNK, TMLHE, MTARC2, MRPL34, ATAD3B, STAR, BCKDK, SDHAF4, SDHAF3, SLC25A36, UQCR11, AMT, NBR1, ARMCX1, TSTD3P, SLC25A10, NDUFV1, MRPL19, MRPS2, SELENOO, COX16, MCEE, MRPS7, FAHD2A, TRMT10C, BCL2L10, VWA8, FECH, ABCA9, NDUFB7, OAT, MTHFS, TDRKH, ALDH18A1, ACSS1, C5orf63, CLPB, AFG3L2, FBXL4, NUDT6, MRPL30, TMEM126B, CYB5R3, CYP27A1, NDUFAF1, ASPNAT, CHCHD2, POLB, SLC25A23, LACTB2, MRPS24, HTATIP2, COX7C, NDUFB1, FASTKD3, ACAD10, HTRA2, SLC25A4, AMACR, RCC1L, NMNAT3, FKBP8, ACAD9, MRPL40, PTGES2, SPR, SLC25A11, PGAM5, CHCHD1, RBFA, HIGD1A, NFS1, FTH1, PNPO, CKMT1A, CA5A, ACADL, LETM1, PDF, TIMM21, METAP1D, ATPAF1, LARS2, SOD1, ALAS2, ATPAF2, SFXN5, OMA1, DMPK, SLC25A29, MPC1, ATP5MC2, ADCY10, PLD6, CPOX, MSRB2, NT5DC3, SLC25A30, GSTZ1, C1QBP, SUCLG2, MTERF4, METTL4, CROT, SFXN4, MCAT, ECHDC1, GPD2, PHB1, IVD, ATP5MK, PARK7, NDUFC1, SCO1, AGPAT4, HSCB, ACADS, COQ6, PDK3, UQCC2, POLRMT, TIMCC, ACADSB, NUDT2, NIT2, SDHAF1, MPC2, APOOL, CPT1B, CARS2, OSGEPL1, MRPL13, GHITM, TRIT1, PRODH, BCKDHB, ECHS1, FHIT, TOMM40, HINT3, BID, OXNAD1, MRPS26, THEM4, NDUFB10, MRPS15, ACSM1, AUH, TMEM143, ATP5F1E, NIPSNAP3A, GOLPH3, HDHD5, PRELID3A, DDX28, HAGH, DCXR, GARS1, DLAT, PREPL, DNAJC19, NDUFA9, EARS2, CPT2, ACOT2, MTIF2, TXNRD2, LIAS, MRPL20, TTC19, ACOD1, MPV17, BCAT2, SLC25A12, MTHFD2, USP30, LIPT1, TOMM7, ALDH4A1, ACAA1, SLC25A45, IDI1, NUDT8, PPM1K, SLC25A25, MRPL46, SPTLC2, DMAC1, CHCHD5, PYCR2, MTCH1, PYCR1, PDPR, SLC25A3, IMMP1L, METTL15, NDUFA2, PDHX, PRSS35, RAB5IF, CASP9, COX15, OCIAD2, DGLUCY
